Paper: PMC8976310
Source: Rummagene, which extracts columns of genes from supplementary tables. Genes are given as human symbols even where the study used another organism, and not in the table's order.

Column: 12958_2022_936_MOESM1_ESM.xlsx-Sheet1-Supplementary_table_1_Variants_in_previous_studies_and_this_present_study_of_FANCA_SYCE1_DMRT1_PLK4_and_TEX11
Caption: in five previously reported NOA genes in eight patients, including two recessive genes, FANCA, SYCE**1**  Additional file 1: Table S1. Variants in previous studies and this present study of FANCA, SYCE1, DMRT1, PLK4 and TEX11
Genes (5): DMRT1, FANCA, PLK4, SYCE1, TEX11
